Paper: PMC9806110 (part 2 of 5)
Source: Rummagene, which extracts columns of genes from supplementary tables. Genes are given as human symbols even where the study used another organism, and not in the table's order.

Column: 41413_2022_233_MOESM26_ESM.xlsx-OSCL2_VS_OSCL3-Supplementary_Table_19_Different_genes_list_of_CSCL2_vs_CSCL3
Caption: expression between the CSC and CSCL1/2/3 clusters are shown in Fig. 6i–l and Tables S16–**19**  Supplementary Table 19
Genes (976): TMEM14B, TNFRSF12A, GAPDH, UBL5, SNAI2, CIRBP, CKS1B, DYNLRB1, EIF4H, SLC25A3, KHDRBS1, MYL12A, EMILIN1, GPX7, PPIB, MTCH1, NSA2, ERLEC1, MAGED2, CNPY2, SRSF7, HMGB2, FDPS, FKBP1A, APOE, FKBP11, NDUFC2, PDCD5, TMEM219, MZT2A, YIF1A, PPP1CB, H1-2, ADIRF, NME3, SDF4, TAF1D, NDUFA8, COL1A1, TPT1, ZC3H15, GADD45G, PSME1, CEBPD, COL16A1, TMEM256, HSPG2, HNRNPM, CHCHD2, BRK1, PMF1, URI1, EIF3L, DST, ATP5MK, GPATCH4, CRYAB, NUCKS1, KLF10, ATP5PF, RTF1, RBX1, NUCLEOLIN, MICOS13, RALY, LAMB2, MPRIP, GNB2, HM13, UXT, AHNAK, POLR2E, PPP1CA, COXFA4L2, NOC2L, PSMB1, HLA-A, ATP5F1E, ANAPC11, NUPR1, HSPA5, PDGFRB, DNPH1, RAB2A, WSB1, ZEB2, PSMB4, JUNB, HSPA1A, KRTCAP2, PHB1, HSP90B1, SERF2, EMC4, THBS2, PSMB7, EEF2, HTRA1, PRKCSH, RNF7, PRRX1, MYL6, DDX24, RAD23A, GLG1, HSPB1, SOD1, ATP5F1D, LAMTOR2, UQCRC1, REXO2, PSME2, TPM4, PLEC, RSF1, WDR83OS, C1QBP, SEC61B, SERPINB6, MYO15A, ID2, GTF2I, ATRX, FAM114A1, B2M, MPHOSPH10, CEBPB, TMEM59, EIF3F, COL12A1, GNL1, DYNC1H1, ERGIC3, VPS28, SRP9, CD63, EML4, A2M, SSNA1, PSMA5, PCOLCE, CTNNB1, GPS1, SPCS2, RBMX, ARPC3, MDH2, KLF6, SSR2, CFDP1, ALKBH7, SRSF10, DCN, TUBA1C, IDH2, TMEM14A, IFT20, BBLN, MYH9, ACTB, DRG2, SRGN, SNU13, TIMM8B, NNMT, COL4A1, HLA-B, NDUFB1, CD74, GCC2, CSTB, SRSF5, CCDC124, RBM39, ARL4D, ZBED11, PPT1, LAPTM4B, CST3, HIGD2A, CBR1, NACA, PHF14, ELOB, CCL4, SERBP1, CEBPZ, IFITM3, BLVRB, CCT3, QTRT1, TAX1BP1, RHOB, NONO, HNRNPA1, YWHAQ, GSTA1, HNRNPA2B1, C1QA, COX5A, PFN1, SYF2, OS9, BPTF, S100A6, FSCN1, GOLIM4, TMEM258, MICOS10, PRDX5, BEX3, LARP6, APOC1, CLU, COMT, ATP5MC3, PSMA4, POLR2L, REX1BD, NUDC, PRCP, HDGF, SPP1, BGN, RUNX2, NUCB2, PTH1R, CIB1, LENG8, MCRIP1, TPM3, YWHAE, DDOST, MMP14, SELENOK, ANKRD12, HNRNPD, CIAO2B, NUDT1, PPP1R14B, RBIS, JPT1, PRPSAP2, NDUFAF3, NT5C3B, ANKH, EGFL6, IMP3, RBM25, PTMA, STUB1, TBCA, MMP13, UQCR11, NDUFS4, PTGES3, HLA-DPA1, UQCRFS1, GTF3C6, TUBB, RHOBTB3, NME4, CCT8, PCBP1, P3H1, ATP6AP2, MESD, ENY2, LAMP1, DMAC1, NDUFB11, GADD45GIP1, CHCHD10, SLC29A1, HNRNPA3, UBE2E3, TRAPPC1, ATRAID, ZFAND5, IGFBP7, RCN2, SNX3, EIF3D, SERPINA1, SNRNP200, SEC61A1, ACTA2, USP11, GJA1, TRMT112, SH3BGRL3, POLD2, HLA-DRA, CD151, EIF1, FLOT1, LMO7, SLC25A6, SH3GLB1, NASP, TOM1L2, FTH1, RDX, TSC22D3, MT1E, AUP1, SLIRP, EIF3K, NDUFS8, DECR1, CFL1, NDUFS7, SAT2, TGFB1, IFI27L2, DPT, CCK, WDR18, TMEM259, NDUFA12, SLC25A39, NENF, ZNF706, CCT7, ANKRD11, PAPOLA, HES1, UBXN4, PDIA6, PSMB2, C1S, RASD1, S100A13, GPC1, SUMF2, COPS3, ATP5MC1, LRRC1, PRPF40A, ZCRB1, SNRPD2, RPS19BP1, NSMCE1, EWSR1, FUS, TYROBP, GUK1, CWC15, ARGLU1, RGCC, NME1, SPATC1L, PLOD1, GNL3, MRFAP1, EIF3G, NINJ1, AIF1, TECR, LAMTOR1, SOCS3, CCNL1, RRBP1, MZT2B, NDUFB9, H3-3B, DCXR, CREB3L1, HES4, MT2A, FCGRT, TOMM7, EIF3I, DYNLL1, EEF1D, IBSP, ATP6V0E1, HSD17B10, ATP6V1E1, DNAJA1, CCL3, SRP72, HINT1, YWHAB, LAMP2, PRDX2, APEX1, FN1, AEBP1, BRI3, ORMDL1, JTB, S100A10, SFRP4, COX20, ATP1B3, APH1A, UFD1, H2AZ1, VGLL4, SLC75A1, NDUFA1, NDUFV3, PTBP1, CALD1, TMEM205, ARL6IP1, VDAC3, POLR1D, ID1, OAZ1, SUMO2, PRMT2, NDUFS3, TAGLN, FTL, CDC5L, LRPAP1, SEM1, SELENOP, COTL1, TIMP3, COL18A1, TMBIM4, HLA-DRB1, SRRM2, GSTP1, SRP14, EIF4EBP1, EIF4A2, C1QC, ARF1, RGS10, RCN3, NDUFB7, TYMP, MT1X, CD24, TSPO, IFITM5, DDIT4, HSPD1, EIF4A3, TPM2, COPZ2, ANXA5, APLP2, PEBP1, HNRNPR, TCEAL8, CALM2, SSBP1, SRI, P4HB, TTC19, RNASEH2C, CTSB, BAZ1B, AAMDC, PDIA3, NDUFS5, SNW1, SNRPD1, LSM1, NCOR1, COPS6, CCNI, COL3A1, ATP5PO, CLNS1A, MDFI, PPP1R15A, TALDO1, PABPC1, PLEKHA5, JUND, H1-0, VAMP2, SPARC, VIM, GABARAP, MAGED1, TMEM126A, TOMM20, BLOC1S1, KTN1, IER3IP1, FLNA, RTN4, IFNGR2, PPP3CA, VAPA, TMBIM6, CYBA, LAMTOR4, PTMS, MAGOH, POSTN, ARMCX3, EIF3J, ODF2L, MGST3, DNMT1, EI24, TCF4, FABP5, CA2, GPX8, DUT, PPIG, ATP5F1A, FKBP7, PMP22, YY1, ATP5PB, CD9, CD99, HSBP1, PA2G4, EIF4G2, UFC1, OLFML3, MT1G, BCL7C, SLC39A1, CCN1, CKAP4, MLEC, SERPINH1, VMP1, SMIM26, HIKESHI, IGFBP4, TXNL4A, EIF3E, RNH1, FDX1, ACTR2, SNRPE, APP, DPM3, TKT, EEF1B2, PHPT1, H3-3A, C19orf53, PRDX6, DBI, ESF1, PYCR1, REEP5, NDUFA6, CDC37, DDX5, TCEAL9, SF3B5, LY6E, CCNL2, LGALS1, SMIM7, PNN, TM2D3, YTHDF2, MT1M, ZFP36, SRSF11, ILF2, TLE4, HSPE1, WASF2, ISOC2, NOP56, PNISR, FAM174C, SMIM10, NAA10, S100A4, H2AZ2, HEXA, HAX1, EIF4A1, RAC1, KRT10, COL11A1, SNRPB, ASPSCR1, DDX17, RHBDL2, CHD4, CTSK, ARPC5, TNC, SRSF2, AKR1B1, ADRM1, RHOC, CCDC80, ENSA, DNAJC15, VCAN, HNRNPH1, HNRNPU, NPM1, KDELR3, PHGDH, EEF1A1, SERPINE2, SIVA1, NARF, LAPTM5, UBE2V2, JAK1, TMEM119, NEDD8, FNBP4, PIN4, IFI44L, CSDE1, YBX1, CNN3, TMED9, XRCC5, SSU72, IMPDH2, CCT4, ACAN, HSP90AB1, KAT2A, RGS3, NKAP, FGFR1, SF1, ENAH, DDX39A, DHX29, LSM4, LAMTOR5, PGK1, PSMD7, ATP6V0B, TGFBI, PRDX4, TCEAL4, LSM5, METTL26, MAFB, ISG15, LY6K, SERPINF1, COX6B1, MRC2, CLPP, NDUFAF8, ACP5, SELENOW, ARPC1B, TXNDC17, FKBP10, UBE2S, AP2S1, NDUFB5, BTF3, COX6C, CKB, CPNE3, ASPN, PRKDC, TTC3, TXN, TMEM230, JUN, NFKBIA, HNRNPC, SF3B2, PSMG3, SLC25A5, HMGN2, NIFK, NAXE, CALM3, NDUFB10, THOC2, SAP18, C1orf122, GNAS, UQCRQ, POMP, PTN, BSG, RSL1D1, RAN, TMED3, HCFC1R1, ARHGDIA, DGCR6L, GSTO1, PDIA4, ZSWIM7, MARCKSL1, H1-10, DDX18, ENO1, CTSC, COX7A2, AURKAIP1, CTSL, DGUOK, POLR1F, EMC3, HMG20B, PIN1, POLE4, PSMC3, DHX36, BTF3L4, SMC5, THRAP3, CHD9, LSP1, KDELR2, PDCD6, COA4, SLC16A3, CCDC167, NDUFC1, CSNK2B, VKORC1, CKLF, ACTN1, SNRPD3, TPI1, STMN1, CFH, P4HA2, H2AC6, CDK5RAP3, FSTL1, UBA1, TUBA1B, OLFML2B, MTX1, PTGDS, CD14, ANP32B, SF3B6, MIF, LGALS3, ANXA1, MYC, FAT1, VDAC2, TMEM208, MXRA8, NPC2, SNF8, ATP5PD, HMGN1, EPN2, CYC1, CCN2, CCT5, UBE2A, UQCRH, GPBP1, FAM162A, CANX, PDLIM7, TMSB4X, CALM1, CENPV, ILF3, LRP1, MT1F, RNASE1, SRSF3, GTF3A, PARK7, SUMO3, H4C3, RAB13, MYDGF, LGALS3BP, TENT5A, INTS1, ARL4A, PPIA, PSAP, LMNA, COL4A2, FKBP8, INTS6, UNC5B, CADM1, TIMM13, SELENOS, HLA-C, TAGLN2, EIF5A, TSC22D1, UQCRB, BST2, ZRANB2, TPST1, KCTD12, NFIC, LSM2, ABCF1, COMMD1, MORF4L2, FAU, HP1BP3, NDUFB2, PYURF, STAT3, MAP2K2, PPA1, SON, UBB, VAMP5, KDELR1, HLA-DPB1, C1R, MGP, NDUFV1, EMP3, EIF3M, ITM2B, COPE, ZNF638, EIF5, AP3S1, MSN, COL6A2, CD320, HILPDA, HNRNPK, PMVK, ACTG1, CALU, SAT1, IER3, COX17, SRM, HAPLN1, UQCRC2, PFDN5, MDK, COL5A1, NSD3, YPEL3, ALKBH5, TUFM, CXCL14, POLR3GL, MPHOSPH8, CZIB, COL6A3, CARHSP1, SREK1, ECH1, PSMB5, ZFP36L1, SSB, RBM8A, EIF3H, C1QB, PSMA3, LSM7, CENPX, PSMC1, SEC31A, EMC7, GUSB, EGR1, POLR2I, ID3, LRRC59, APMAP, FCER1G, UBE2D2, SRSF4, ITGB1, UPF2, PRDX1, TPM1, SEC11A, MMP9, CD68, SNRPA1, PEMT, GADD45B, HMGB1, DAD1, LIMA1, MYL9, DHPS, SELENOH, HSPA1B, CTSD, CKS2, TAF7, COX7C, SUPT4H1, NDUFB8, SKP1, TNRC6B, P3H4, NPW, IFI6, ASPH, GON4L, RER1, RSRP1, GSN, EMP1, NAA38, N4BP2L2, CPE, AIMP1, PSMD4, NDUFA3, TRIR, ALPL, IFI27, DSTN, SUMO1, LUC7L3, UPF3B, ATOX1, HLA-E, CCDC85B, WIPI2, APRT, FXYD5, SFPQ, BANF1, CCT6A, SAR1A, FOSB, PSMC5, PPIE, ATP5ME, FOS, ZNF593, LSM10, TMSB10, ADI1, PGLS, IER2, ACADVL, ST13, NANS, EID1, NDUFA11, CHLSN, ATF4, CDKN2A, HNRNPDL, LDHB, TMA7, NELFE, MTDH, RPN2, LTAP1, LIMCH1, LDHA, STX10, SOX4, POP4, ARPC2, PCBP2, KNOP1, SCAND1, CLIC1, EIF5B, PRELP

Column: 41413_2022_233_MOESM32_ESM.xlsx-Endothelial_cell_rename_markers-Supplementary_Table_25_Different_genes_list_of_Endovascular_clusters
Caption: with both being supported by known and novel markers (Fig. S5c, e and Table **S25**)  Supplementary Table 25
Genes (735): SOX17, TPI1, COL4A2, TRIOBP, ZNF428, TIE1, MYCT1, COL3A1, LRP1, RPS2, ETS2, PLAC9, HTRA1, SCARF1, RPSA, PTPRB, CTSC, UBXN1, PLVAP, TMSB10, PSMG3, GJA4, EFCAB14, TCF4, BSG, NPC2, PPP2R2A, SLC25A6, PON2, RPL11, SOS1, COL11A1, FCGRT, ARF1, VAMP3, LMAN1, FILIP1, TNC, GYPC, CFLAR, THSD7A, ITGA6, NHERF2, CALM2, UBC, EMCN, CAPZA2, H1-10, FAM162A, RPL37A, MYC, SOX4, TCIM, RBPMS, CEMIP2, EVA1B, NBL1, ZSWIM7, PHPT1, IL6ST, FYN, VIM, SWAP70, LUZP1, UXS1, P3H1, HOXB7, FJX1, RAPGEF5, PLEKHA1, SMARCA2, ENTPD1, HECTD1, SMS, SGK1, KDELR3, HLA-A, ACTA2, NID1, CADM1, JAM2, ADGRF5, AP3S1, COL1A2, SMAD1, HCFC1R1, PRCP, TPM1, DLX5, RPL29, LMO7, CYYR1, SAT1, ENO1, CHST1, KANK3, BAX, YBX3, PTP4A3, GSTM3, LRATD1, MMP2, VKORC1, UACA, ICAM2, RGCC, NUDT1, RAMP2, STOM, ITM2A, MARCKS, CD63, CAV1, ADD3, FAT1, DIPK2B, LGALS9, OLFML3, ARPC1B, TSPAN18, KDR, SOX18, CST3, HLA-B, APOE, PLXND1, RPL22L1, DDX5, CCL3, C11orf96, COPS3, IER3, RRAGA, GNAI2, PPIB, VASH1, RPS27, PCDH17, CKAP4, S100A4, ALPL, PLAU, ADM, GNG11, ACTR2, TGFBI, MAGED2, NAA38, TLE5, FN1, RPL26, PYCR1, CERCAM, PLEKHA5, CAPNS1, FSCN1, CHCHD10, BCAP31, AQP1, RPS17, VWF, PICALM, RAB5C, CEBPD, AKR1A1, ESAM, LARP6, CDC37, PXDN, EPAS1, MECOM, GRAMD1A, TJP1, COL6A3, MT-ND1, FBLN1, IFITM5, EIF3E, HLA-F, CAV2, CLEC11A, COX5B, ATP6AP2, PLD3, C1R, PCDH12, ENPP2, RPLP2, BTG3, JAK1, SRPX, TP53I11, GSN, TYMP, CLIC4, ATOX1, COXFA4L2, PSME2, VCAN, NRP2, SVIP, TMEM204, RPL14, PECAM1, S100A16, GNB2, ARL6IP1, MCAM, RAB13, PFN2, CD40, OMD, RHOC, PTH1R, MTUS1, PALLD, PTGDS, AP1S2, CCDC80, FKBP1A, CTNNB1, RALB, BASP1, GIMAP1, DCHS1, RCN3, BCAM, ATRX, TAX1BP3, PDCD5, COL16A1, ANXA6, SERPINB6, KLF3, HEG1, LMO2, SERPINF1, RPL32, CTNNA1, SPARCL1, ACTN4, RAC1, PLIN3, IL3RA, PKM, PTPRE, RALA, ERG, CBR1, COL5A1, CFL1, PLEKHO1, MARCKSL1, EMP1, MT-ND4, MRC2, APCDD1, LGALS3BP, PODXL, TM4SF18, CLDN5, HNRNPA2B1, RPLP0, RPL37, WWTR1, IFI27, ADGRL4, OCIAD2, YWHAH, ACVRL1, TM9SF3, TMED3, SPRY1, MAGED1, COL4A1, ADAM15, HNRNPU, NNMT, NRP1, MTSS1, ECE1, UQCRFS1, APLNR, SEC62, CARD8, COPZ2, IGFBP3, CHMP1B, CALD1, UNC5B, C1orf54, HMGN2, HLA-C, CAVIN3, EFEMP2, RPL30, LBH, ZEB1, SPCS3, MT2A, PTN, AKAP13, ACTN1, AGRN, PINK1, CCDC50, RBM17, MDH1, MMRN2, NUDT14, BID, AFDN, ITM2B, CYB5A, ITGB1, SNRK, BGN, MYO1B, PGM2L1, SCP2, IGFBP2, MAFB, PTPRM, FKBP10, IGFBP4, CTHRC1, KTN1, INAFM1, SEC14L1, HLA-E, XRCC5, DNPH1, SH2B3, F2R, EGFL7, BCL6B, SH3BP5, POMP, COL12A1, COL21A1, DDAH2, RPL7, CD81, EFNA1, DLC1, UBE2J1, CALM1, MEF2C, LDB2, PPM1F, MYH9, RHOA, NDUFA12, CNN2, CPE, MYO6, SLC44A2, MYL6, FABP4, DYNC1I2, MT-CO3, OAF, RPL39, HES1, ANGPT2, ARPC3, MIF, RPL23A, OAZ2, IL32, H3-3A, RDX, DUSP6, ITGA5, HSPH1, THY1, DAB2, HDDC2, SSR2, TTC3, TMSB4X, CD46, NOTCH1, BAG1, GMFG, TUBB, TSPAN13, RFLNB, RPS15, NREP, HDAC7, ARHGAP29, GARRE1, LAMB1, STC1, LGALS1, SYNE2, CDH11, P4HB, SH3GLB1, EMILIN1, UPP1, TIMP1, ANKH, MMP13, PLP2, YWHAB, ARPC5L, TSC22D1, LY6K, PRRX1, RPS7, MDK, ITGA1, SLC2A3, H1-2, CCND1, HBEGF, RAP1A, ETS1, MTPN, ARHGEF15, MFGE8, SPP1, PLK2, CDH13, MPZL1, ELK3, KIF5B, NOTCH4, FLT1, HSPG2, LYL1, NPR1, CDKN2A, GNAS, GUK1, CCN1, LPAR6, AFAP1L1, SOX11, FGFR1, MYO10, MT1X, B2M, AEBP1, GAPDH, FAM107B, ARHGAP18, EBP, POSTN, DCN, CRIP2, SPRY4, EHD4, DCXR, STMN1, PCOLCE, LOX, BZW1, RGL2, DPYSL2, OLFML2B, MAP3K11, NFIA, GNB1, LXN, ROBO4, YES1, ZDHHC3, MRPL17, IMPDH2, RAB34, AP2S1, GNG5, PTMA, SERPINH1, FAM43A, RASIP1, HYAL2, YWHAE, CIRBP, DNAJB6, TSHZ2, TNFRSF12A, CLIC1, JAG1, CYC1, LAMA4, NUDT4, SELENOP, SPTBN1, STAB1, PLPP1, RRBP1, CPQ, RPL22, LY6E, DOCK9, RPL35, GAS6, CANX, CAVIN1, TM4SF1, ARHGDIB, TIPE1, TMEM255B, RPL10A, SEMA3F, RHOB, ITGA2, S100A13, CD34, EIF3H, APP, MT1E, EFNB2, PPDPF, MLEC, COL18A1, ASAP2, CALCRL, RNF145, RPL31, PRDX4, CCDC85B, TPM3, SEC31A, MXRA8, CSRP1, ATF3, LUC7L3, RPS20, TPM2, NID2, SNX3, SPTAN1, FRMD4B, ABHD17A, FABP5, SELENOM, TGFBR2, MT-CO1, ECSCR, FIS1, MIDN, IER5, CD276, PPIC, RPL4, CTTNBP2NL, S1PR1, OSTC, SSR3, TEX264, ABI3, LGALS3, RHOJ, RASGRP3, DPT, IGFBP7, EIF4G2, DST, PLCB1, HMGB1, COL15A1, RPL36A, SLC39A10, ADAM10, PKIG, RSL1D1, RUNX2, CD93, MGP, SERPINE2, VWA1, RAMP3, DNAJA1, ZEB2, NFIB, HECW2, ARPC2, PEA15, KDELR2, TMEM219, CSNK1A1, CD200, ENAH, MT-ND2, SVIL, RPS3A, RAB11A, CDC42, CHD9, NCOR1, CDH5, CDK2AP1, FKBP11, JMJD1C, NDUFB11, ITM2C, SERPING1, RBP7, JAG2, ITSN2, QKI, PREX1, ITPRID2, CEBPB, JUP, ENG, TNFSF10, MRPL33, WASF2, TNFRSF4, S100A6, SRP14, PDGFB, NT5C, RPL8, SDC2, RNASE1, PLOD2, NOP10, SLC12A2, CTNND1, FTH1, SLC16A3, GASK1B, LAPTM4A, PDLIM1, CPNE2, LIMS1, CD9, NUPR1, SH2D3C, PTPRG, UTRN, GRB10, PALMD, TRA2B, ZBTB20, PMP22, NECTIN2, CRIM1, COL5A2, TMEM123, FXYD5, MDH2, VAPA, ZFHX4, SELENOW, TFPI, APLP2, HOMER3, TUBA1A, LDHA, WASL, MAP4K4, DOCK6, PRMT1, BNIP3, JCAD, COL1A1, IFI27L2, DYSF, CLEC2B, ARHGEF12, FAM167B, MSN, COL6A2, KLF2, SCAND1, MYL12B, MYL9, BRI3, CSTB, MYL12A, TAGLN, GADD45B, SNAI2, RPS13, BMPR2, ADAMTS9, MDFI, GIMAP7, ADCY4, NENF, DGUOK, ROBO1, CFDP1, LUM, MGST2, EMP3, HEY1, MACF1, A2M, PTPN12, MT-CO2, ARRDC3, PLPP3, PRKAR1A, VAMP5, MAST4, MBNL2, CXCR4, MGST3, TXN, RPL5, ADIRF, TSPAN15, LAMC1, ESM1, IVNS1ABP, PIK3C2A, INSR, PNP, ACTR3, STING1, IER5L, COL6A1, LIPA, RPL12, P4HA2, LAPTM5, GIMAP4, JUND, BEX3, CLEC14A, PHACTR2, IBSP, CAPG, DLL4, NPDC1, IPO11

Column: 41413_2022_233_MOESM25_ESM.xlsx-OSCL1_VS_OSCL3-Supplementary_Table_18_Different_genes_list_of_CSCL1_vs_CSCL3
Caption: Supplementary Table 18
Genes (958): MAGED1, ARL2, PPIA, SERPINA1, CKLF, COX5B, CHCHD2, CAVIN3, CCT6A, COX8A, PFDN4, ACADVL, CRABP2, EIF4A3, DDX46, EEF1A1, NDUFB5, RRBP1, FAM162A, DGUOK, CCT7, PDGFRB, PRRX1, COX7A2L, NDUFB3, SRSF5, COL18A1, POLR2F, HNRNPA3, ACP5, PPIB, LAMTOR5, LUC7L3, C1R, OSTC, ATP5PF, TUBA1A, SMIM26, COX6C, ODF2L, FTH1, CPE, SCAF11, ISOC2, MPRIP, CCDC88A, GABARAPL2, CUTA, EMILIN1, RAB2A, RBM25, B2M, ZFAND5, CSRP2, GSTA1, POLR2L, MYL9, GABARAP, DYNLT3, PSMD4, ATP6V0B, LGALS3, RBX1, PSMA5, UXT, MCRIP1, METTL5, CA2, PABPC1, SEM1, SLC25A39, PRRC2C, CANX, NDUFA3, SNU13, ARLN, BNIP3, PCOLCE, WDR18, NICOL1, NEU1, COMMD3, C1QBP, NDUFV1, HSP90AB1, COXFA4, SNF8, DDX24, CD63, LSM5, BTF3, UQCRFS1, ABCF1, SEC61B, CTHRC1, TNC, NDUFV3, FLNA, TPI1, HSBP1, FKBP10, FKBP1A, MESD, ARL6IP1, PPP4C, UBE2V2, TRMT112, NOP56, TRA2B, ATP6V1F, CFL1, MPHOSPH8, ANKH, UBB, ADIRF, H1-2, DDOST, NELFE, COX7A2, AP2S1, ACAN, OAZ1, HTRA1, COL4A1, SEC61G, CCNL2, TRAPPC2L, METTL26, BBLN, PRELP, SNAI2, TBCA, MT1G, POMP, TUBB4B, C11orf58, SLC25A6, UQCRH, NDUFA11, CCL4L2, LMO7, GSTM3, TCP1, COX4I1, DDX5, TCEAL8, TSC22D1, HIGD2A, ALKBH5, COPS9, PIN4, GUK1, TMBIM6, RASD1, TMEM14A, C1QB, SRM, CALD1, CCL3L1, CHD9, CALM1, FN1, CST3, IMPDH2, ZC3H15, REX1BD, YWHAB, H2AZ2, SPP1, NDUFA6, GPBP1, PET100, ARHGDIA, RBMX, RHEB, MRFAP1, UBE2D2, NDUFAF8, S100A6, MT1E, SRPRB, CSNK2B, XRCC5, PHF14, PYURF, UPF2, HNRNPR, SOX4, BTF3L4, FGFR1, BGN, AP2M1, ACTR2, CGGBP1, SRP9, DNAJB1, ATP6V0E1, ITPA, C1orf122, NAP1L1, PSMG3, NDUFC2, RNF181, COL16A1, HIKESHI, UBE2L3, TMEM59, PDCD5, SEC11A, VAMP2, NFIC, PSMB4, CALM3, ATP5MC3, LRP1, COPRS, PTGDS, PSMA3, CENPX, RCN1, CHID1, NSA2, FSCN1, ATP5IF1, HINT1, TPT1, ETFB, RTF1, SLC25A3, SUB1, YPEL3, ENAH, CCL3, CCT5, MLF2, FAU, NOP10, ARPC1B, HLA-B, TMBIM4, CCNI, PPP1R14B, MRC2, LRRC75A, GOLGA4, PPP1CA, TAF7, PNISR, UQCR11, IFI6, LDHB, IFITM5, TMED10, NIFK, COX6A1, VCAN, THY1, DYNLT1, AAMDC, SRGN, PRP4K, IFI16, VKORC1, DDX18, FAT1, TMEM14C, UQCRC2, GNG5, HMGN2, ARPC4, VAPA, PFDN5, EIF3G, AKR1A1, H2AZ1, HMGB2, RSRP1, MANF, COX17, TOMM7, HNRNPC, HLA-A, SNRPD2, ADH5, ATP5PB, LMAN1, EML4, MELTF, ARL6IP4, MYDGF, IDH2, ALKBH7, TGFBI, RBIS, SUMF2, HNRNPA1, CKB, UNC5B, RBM8A, NDUFA2, HLA-DRB1, ARPC5, RAB11A, SF3B2, DCN, IAH1, DCXR, COL3A1, HLA-C, EIF3M, GADD45B, VIM, SDF2L1, SRRM2, GDI2, MDK, COX20, ACTN1, SUMO1, TMED9, SON, CD74, RSRC2, CHCHD10, SEZ6L2, PSME2, UBXN4, RAC1, SELENOM, SRSF3, SNRPD1, LTAP1, ZFP36L1, ATP5F1C, SYF2, ATP5F1A, SERPINH1, TMSB4X, MDH1, C1S, SUPT4H1, EMC4, SRI, RGCC, PFN1, PSMD7, MSN, ID1, SF3B6, PRPF38B, SELENOS, RPN2, RNMT, ADI1, ANKRD12, ATF4, H4C3, HES4, DCTN3, UBE2D3, COTL1, PPT1, LAMP1, MT1M, SAT1, UCHL1, A2M, SOD1, COL11A1, RCN3, PHB1, NUDT1, GOLGB1, FOSB, POLR2K, BST2, ATP5ME, SDCBP, LAMTOR4, NDUFA13, ZFHX4, COL1A2, PSMB7, TNRC6B, ENY2, FCER1G, CXCL14, TUFM, EIF4A2, PSMC5, CNPY2, GPC1, TALDO1, SSNA1, HSP90AA1, SELENOK, ANXA2, YBX3, CCT3, UQCC2, VDAC1, LY6K, RAB13, MDH2, LARP6, CCL4, CFDP1, NDUFB2, MT1F, SNRPB2, TMSB10, SDHC, SRSF10, LMAN2, ERH, ESF1, PDIA3, LGALS1, HSPB1, CD68, TECR, GNL1, HAX1, LAMTOR2, TVP23B, NDUFB4, GAMT, UQCRQ, JPT1, ATP6V1G1, BRI3, LSM2, PLS3, HNRNPDL, NDUFS3, DPP7, CCT4, ITGB1, HSPA1A, FTL, AIF1, MZT2A, DBI, HSPG2, FUS, ANP32B, BANF1, PTRHD1, SELENOH, ARF1, HES1, PPP3CA, CEBPD, SET, AHI1, PRDX2, GPX4, SNRPG, RANBP1, LSM7, TIMP1, HNRNPM, CNBP, HMGB1, LAPTM5, SUMO3, CALR, CHMP2A, NDUFC1, PARK7, SLC16A3, ANXA1, NDUFB7, EIF3K, PSMB1, PSMA4, STMN1, TMA7, OGN, MORF4L2, KLF10, ATP1A1, PCBP1, SEC31A, PRDX4, PSMB2, COX7B, ZNF706, NNMT, N4BP2L2, ATP5PO, PTH1R, ACTG1, HSPD1, H2AC6, SERPINF1, PEBP1, ATP5MC1, PAIP2, ARGLU1, FLOT1, NPM1, TUBB2A, NDUFA8, CRYAB, ESD, TPR, PPP1CB, CKS1B, TCF25, DYNC1I2, CBX3, JTB, TMEM14B, SELENOW, FKBP7, HNRNPK, EIF5A, WSB1, POLR2I, AURKAIP1, EIF1AX, LAMTOR1, EIF5B, NACA, PNN, FBL, TAF1D, LAMB2, TMEM256, CFH, SLTM, POLR2H, UFC1, NDUFS6, CLTA, MICOS13, PEMT, VPS29, YBX1, SNRPE, PSAP, GTF3A, FXYD5, HDLBP, IGFBP5, TUBB, CYC1, RNASE1, LRPAP1, COL5A2, SKP1, CLIC1, CCDC85B, NAA38, RUNX2, SELENOP, ALPL, NME1, IBSP, TMEM126A, EIF1B, TOMM20, APRT, CYBA, PPA1, DDX17, NME3, NCLN, TLE4, COL1A1, NCOR1, ATP5F1B, ACTB, MARCKSL1, KTN1, CCN1, CADM1, ACTA2, CLEC11A, DDT, COXFA4L2, PLD3, COL12A1, BRK1, MARCKS, MFGE8, TMED3, PHGDH, COL6A2, PGK1, RSL1D1, PTMS, ATP2B1, YIF1A, UBE2S, PDIA6, NUDC, SRSF9, NDUFAF2, HLA-E, SLC25A5, SRSF2, REEP5, MMP13, CMSS1, STRAP, TUBA1B, MAFB, NASP, ILF2, FAM174C, VDAC2, AKAP9, MT2A, ZSWIM7, SERPINE2, POLR2E, VPS28, ATP5MC2, MMP2, CTNNB1, PCLAF, LSM10, RER1, TCEAL4, PGLS, NDUFS7, EIF4A1, CDKN2A, DPY30, CCT8, ATPAF2, TMEM230, CTSZ, RNASEH2C, IER2, SRSF7, CTSK, PRPSAP2, MEF2C, MAGED2, NDUFS4, FSTL1, P4HB, MT1X, B9D1, CHLSN, BASP1, SELENOF, IFITM3, EBNA1BP2, MYC, MYL12A, DNAJC19, ATRAID, ATF3, WDR83OS, TMEM219, FUNDC2, EEF2, POLR2G, COPE, CSTB, IFI27L2, YWHAQ, CDH11, PSMD8, TXN, EGFL6, USP16, PLEKHA5, RAD23A, POSTN, PRDX1, CDC37, NSMCE1, HSPA5, HSD17B10, CTSB, ATP5MJ, COL4A2, EIF3L, DPT, CD24, IGFBP7, HSPA1B, TRAM1, EIF2S2, NPW, RPS19BP1, CIB1, ANXA5, TYMP, FKBP8, UBL5, NDUFB11, DUSP1, SFRP4, LITAF, DNPH1, ID3, SERBP1, EIF5, BTG1, COL6A3, PSMC3, IFI27, JUNB, HM13, WIPI2, HSPE1, CAMLG, CAPZB, STUB1, CCDC80, CCN2, PRDX5, EIF1, CLNS1A, TCEA1, PHB2, CD9, SRRM1, SSR2, ITGB1BP1, DRAP1, TCF4, ID2, LAPTM4B, PPP1R15A, TNFRSF12A, MYL12B, MGP, COX6B1, SRSF11, EEF1B2, ARF4, HLA-DRA, PLEC, TKT, COL6A1, SUMO2, BLOC1S1, GCSH, LIMA1, ST13, OLFML3, GADD45GIP1, BEX3, LDHA, GLO1, MMP9, APOE, SLC29A1, PFDN2, PHKG1, FIS1, PNKD, ASPN, CENPV, OLFML2B, SNRPD3, HLA-DPA1, CDC42, HLA-DPB1, EIF3E, RGS10, COA4, PSMA1, CIAO2B, MPC2, SPCS2, SSB, COMT, DUT, TIMP3, SNRPB, MXRA8, ATRX, TAGLN2, SAP18, COL5A1, TRAPPC1, EIF3H, SERP1, UQCRC1, SNRPC, JUND, S100A10, SNRPF, EIF3I, NHP2, HNRNPU, RNF7, CD99, PA2G4, CD151, GTF2A2, CSDE1, KRTCAP2, EIF3F, ATP1B3, TATDN1, IER3, MIF, UQCRB, VAMP5, NUCLEOLIN, BSG, EMP1, SRP14, HMGN1, RHOB, OST4, CCDC167, PTP4A2, EIF4EBP1, SH3BGRL, MAP1B, ENO1, DEK, CEBPB, TPM2, COMMD6, UBA1, IFI44L, KDELR2, NDUFA1, TIMM8B, GTF2H5, CARHSP1, IFITM2, CCNL1, C19orf53, MMP14, NDUFS5, INTS6, POLR1D, NUCB2, MYH9, CACYBP, KCTD12, ZNF593, H3-3A, KRT10, LGALS3BP, ANAPC11, CIRBP, EEF1D, TMEM167A, UQCR10, PSMB3, THBS2, CCT2, FABP5, CTSC, RGS3, ELOC, SPARC, FKBP11, ATP5MF, MTDH, PSMB6, PKM, TERF2IP, H3-3B, NDUFAF3, SF3B1, HNRNPA0, EGR1, SDC2, GJA1, BLVRB, HAPLN1, ISG15, GSTP1, PRDX6, NDUFB10, PPDPF, TRIR, NEDD8, JUN, ATP6V1E1, ATP5F1E, DNAJC15, PDLIM7, ATP5PD, C19orf12, MYL6, NKTR, PTN, NPC2, TTC3, SSBP1, MDFI, SERF2, DST, U2SURP, ARL6IP5, POP4, EMP3, SSR3, HP1BP3, PSME1, ANP32A, RAN, ATP5MG, NDFIP1, MAGOH, LSM3, LUM, TMEM258, COPS3, NIPSNAP2, MZT2B, TYROBP, NAA10, ATP6AP2, PI15, ITM2B, ACP1, NUDCD2, CWC15, COPZ2, GPX8, SIVA1, EDF1, AIMP1, C12orf57, CKS2, GAPDH, NOP53, RBM39, TIMM13, DRG2, GSTK1, ATP5F1D, FAM133B, ZCRB1, COX7C, SH3BGRL3, TSC22D3, HCFC1R1, ZFP36L2, TAGLN, PDCD6, IGFBP4, PGAM1, SCAND1, VMP1, PIN1, FOS, RNH1, NDUFB9, AEBP1, DMAC1, DDAH2

Column: 41413_2022_233_MOESM28_ESM.xlsx-myeloid_final_markers-Supplementary_Table_21_Different_genes_list_of_Myeloid_cell_clusters
Caption: in TAMs; and TNFRSF11A, CTSK and ACP5 in OCs (Fig. 7e, f and Table **S21**)  Supplementary Table 21
Genes (1171): MNDA, NDUFA12, CTSD, CHCHD3, MPEG1, FOSL2, F2R, CTSS, TMEM14C, HTRA3, COL6A2, H4C3, PPIC, BIRC3, HLA-DRA, NDUFC1, CCT8, CCT7, S100A8, CBX3, GRHPR, FDFT1, HSP90AB1, COX6A1, SNU13, HLA-B, EGR1, CNPY3, PLIN3, COX7A2, PDIA4, SEC11A, AK5, GLB1, MGLL, TXN2, CARD16, UQCRQ, FDPS, PLA2G7, SRM, ITGB2, P4HB, LITAF, RWDD1, MAP1LC3A, SLC29A1, CIAO2A, CYSTM1, GLRX3, CA2, NDUFB8, AKR1B10, OCIAD2, MAPKAPK2, SRSF8, ATF7IP2, PCBP1, HSPB7, PGAM1, C2, LSM4, ATP5PB, LAMP2, CTSA, ZFP36L1, SLC40A1, ATP5ME, SCPEP1, IDH3G, IFITM2, PBDC1, NDUFA10, MCOLN1, YBX3, PRDX4, PNP, UQCRFS1, FAM162A, MT1X, LEPROT, SELENOP, DIXDC1, GPR68, OSTC, METTL2A, JUND, SAP18, SRI, PLXDC2, BOLA3, BZW1, SLC15A3, UQCRC1, SUB1, SLC4A2, SLC9B2, HIGD2A, HLA-C, CFD, GSTO1, ACO2, HLA-DRB1, TIAM1, ECH1, EIF4E, ESRRA, C6orf62, GTPBP4, DNAJB6, DYNLL1, WDR43, FRMD4B, PPP1R7, OXA1L, FCN1, PARM1, EIF4EBP1, SFPQ, DOCK5, NDUFAF8, NAT14, FCGR2B, LGALS9, MYO1B, RETREG1, KLF4, KIDINS220, TSPO, MAP2K3, CXCR4, HLA-DQA2, SH3BGRL, DOK2, ATP6V1G1, YWHAQ, PARP1, TSFM, HNRNPH1, TNIP1, KIFC3, WWC1, GSN, S100A3, PPP1CB, SCARB2, IFI27, IGFBP6, SLC25A11, TREM2, ACADM, DHTKD1, GNB2, HCLS1, THOP1, C3AR1, ARRB2, DBI, TRPV2, GADD45GIP1, NRIP3, MAF1, MATK, RGS10, TXNL1, TFRC, TKT, RALA, RER1, PSAP, VIM, IGFBP7, NRP1, LGALS3, CYBB, NDUFS5, PPIB, GOT2, COPS8, GRN, COX5A, LDHB, FOSB, SRSF9, PABPC1, HSP90B1, SLC1A3, AKR1B1, DHRS7, CAPN2, UROS, EIF1, IGF1, PSME2, SLC25A3, MS4A7, TPI1, NDUFA11, ITGAV, PMPCB, GTF3C6, TNNI2, KDELR2, ATP6V1B2, TERF2IP, NINJ1, HSP90AA1, RNF13, HIF1A, ATOX1, SIVA1, COQ8A, SDCBP, ATP5F1D, HMG20B, SRC, IL32, MARCKS, CSTA, OXR1, RBPJ, SLC25A5, CXCL16, MANF, CXCL8, CHCHD2, AP1B1, RHOF, CREG1, TIPE2, ATP5F1B, M6PR, EIF3I, TMED1, SCAMP2, SSR4, SDC4, IARS2, RGS2, FAM32A, AKAP6, PPT1, HES1, BRI3, HTRA1, ARL1, KIAA0040, VMP1, PLEKHO1, MAFB, VDAC2, LAMP1, N4BP2, VKORC1, NOP53, YWHAZ, GATM, TMSB4X, STMN1, PPP2R1A, FUNDC2, EEF2, CXXC5, SNX2, IFI44, MTLN, CD33, IBSP, PRPSAP2, LYSET, ATP5F1A, DPP4, TIMM13, PLEKHF1, FCGR3A, FXYD6, VMO1, NRP2, LGMN, BSG, TSPAN3, PFKP, PILRA, NUS1, DDX5, BEX3, FCHO2, GALE, VGLL4, NDUFB2, NDUFC2, STRADB, GNS, NAGK, CNPY2, NFKBIZ, GDI2, TMSB10, C1orf162, FGL2, SLC37A2, PARVB, PRDX2, CLTA, SLC16A3, PHB2, MBOAT7, CCL21, ACTG1, TMEM70, COL27A1, NDUFA2, TXNDC17, SUCLG1, PSMB5, NDUFS3, RRBP1, EXOSC5, CBR1, HYAL2, ATP5MC1, CISD3, PLA2G15, A2M, CBLB, RDX, MID1IP1, EMC4, PYCARD, ERLEC1, SSR3, PTPN12, CD44, LARP6, ITGA2, HLA-E, MYO1E, PSMB4, MDH1, ARF6, FCGR1A, MMP24OS, UQCRC2, IER3IP1, MSR1, YBX1, BCL7C, ZFAND6, CYCS, TENT5A, DNASE2, RAI14, LHFPL2, ALOX5AP, PDXK, ATP6V1E1, GNPTAB, CTSC, BDH1, ORAI1, EMC6, NFATC1, SLC39A1, POLR2E, FAIM, TMEM255B, BST2, IDH3A, CISD1, CAPZB, CD37, CYC1, MAF, MVP, TCIRG1, COX6B1, ATP6V0B, DDX21, TMEM181, RMDN1, NDUFB3, UTS2, CALM1, EMP3, CTSB, HSPB1, CALM3, PRMT1, BLVRA, NPM1, ENO1, BAG3, RNF145, UROD, COTL1, SPINT2, GADD45G, FTL, HINT1, COL3A1, SQOR, C1D, TMEM147, MDFIC, COX7A2L, PNRC1, ITGA5, NIPA2, TEX264, GOLIM4, ISOC2, LTAP1, TPP1, ATP6V0E1, S100A4, IQGAP1, DNAJA1, XBP1, PET100, PPA1, CD68, MLF2, SRP72, CORO1A, PPP2CB, HSPA5, FAM20C, HADHB, TOMM22, SLC3A2, PHPT1, CALR, ATP6V1C1, HSD17B12, SRSF3, GAPDH, LMNA, SLIRP, GALNT1, OXCT1, FKBP2, SNX10, AGAP3, JDP2, CORO1B, UQCC2, RGS1, GMFG, GMPR, SPHK1, SIRPA, HCFC1R1, STEAP3, TMEM37, BAX, MFSD11, TMED9, ANKH, CCR1, HNRNPM, PRDX3, EIF4A3, CD14, SEC11C, COX6C, VDAC1, RNASE12, HSD3B7, NFKBIE, TNFSF12, NUPR1, MRPS25, PSMD8, MEF2C, ADK, IL18, IFI30, DCSTAMP, LXN, SRSF5, BAK1, HLA-DRB5, TOMM40, SH3BGRL3, UQCRB, SNRPB, COX5B, SLA, MDH2, EFHD2, BBLN, NPL, SFXN4, SMIM26, S100A10, CD83, CLCN7, COMTD1, PARK7, RGCC, OAF, MERTK, CD302, LACTB, S100A6, CCL4, LRRFIP1, ATP5MG, GBP2, SOD2, DUSP2, COL1A2, SRP14, MGST2, NFU1, MS4A4A, EPRS1, CD53, AP3S1, CMC1, HAVCR2, HLA-DPB1, CKLF, GYPC, SRGAP1, MSANTD3, LRRC25, MICOS10, TSC22D3, CCL2, COX7B, NDUFB6, REPIN1, EIF3G, TRAPPC3, VCAN, PDE4DIP, DNAJB1, ARL6IP5, YIPF2, HLA-DQB1, RNF5, PSMB9, GIMAP1, JUN, HMGN2, GPR137B, TNIP2, CAPG, ACAT1, ATP6V1H, HEXA, ANPEP, AP2M1, SERPINF1, IER5, ITGB3, TAX1BP3, TM9SF2, ATP5PD, CD86, MAP4K4, MMP13, DCXR, FJX1, RAB38, NR4A2, CHMP1B, NDUFA7, BABAM2, TPGS2, JUNB, SUCNR1, GAL3ST4, CD63, PTMA, FMC1, PSMA5, MTX2, AIMP2, CKB, PSMD14, TNFSF13B, NAMPT, LMAN1, PACC1, RNASET2, NDUFV1, CD93, IL1B, ATPAF2, H3-3A, LCP1, LYN, NAA10, SRD5A1, ATP5MC3, RAB5IF, HSPH1, SAMSN1, LIMS1, RALB, MIF, MGST3, DCTPP1, SLC39A13, EVI2A, FUS, DNAJC1, HLA-DQA1, PPFIBP1, DUSP21, GIMAP7, H2AZ1, HSPA8, ATP5MC2, SIGLEC15, CTNNBIP1, TWF2, ATP5PF, LAIR1, IDH2, HSPA1B, TUBB6, ETFB, ARHGAP10, IER5L, CEBPB, FUCA1, IFITM3, GADD45B, ARF1, HLA-DPA1, LAMTOR5, MFSD12, SELENOW, EHD2, NAA38, HM13, TOMM20, FXYD5, MLX, NPC2, NDUFS6, NDUFS1, DHCR24, PSMD3, MSRB1, RNF130, PTTG1, FRAT2, SSR2, HMOX2, SQSTM1, NDUFAF3, RAB34, RILP, ARHGAP18, CSTB, AK2, TRAPPC4, DDAH2, PTP4A2, RNASE6, CCL3L1, LAP3, HYAL1, CDK5, UQCR10, MMP9, PIGK, KCTD12, UBC, SPI1, HLA-A, AIF1, CAVIN3, ATF4, CAST, ITGB1, SPINT1, YPEL5, SPAG7, OAS1, H2AC6, HSPA9, LIPA, LY96, COXFA4L3, HIGD1A, MCRIP2, PDLIM4, CXCL3, ANXA1, DRAM2, HMGA1, TUBA1A, ARHGDIB, C1orf122, TFG, SF3B5, SDHB, CALM2, EOGT, NDUFB5, RCAN1, DNAAF4, YWHAH, SPCS1, TMX2, EPSTI1, CINP, EIF3L, ACTB, SFT2D1, FCGR2A, OGFRL1, SLC39A8, HNMT, FCER1G, TSPAN4, NFE2L2, ACP5, TPM1, G0S2, ALKBH7, SERPINH1, EID1, TNFAIP3, SLC25A6, CST3, DAZAP2, MTFP1, ARPC2, NDUFB11, S100A9, CCT2, CD163, FH, CTSK, DYRK4, CD9, MICOS13, IFNGR1, GPNMB, ACADVL, GNAI2, PHLDA2, GLRX, TNFRSF11A, NDUFB10, PLIN2, WBP2, SERPINB1, SAMHD1, MTDH, TSPAN13, IQGAP2, NDUFS8, SLCO2B1, NDUFS7, VAMP8, PFN1, MMP14, DYNLRB1, TANK, CANX, MT2A, SAT1, OAZ2, DPP7, BLVRB, CD58, APOE, MGMT, HAGH, RNASE11, MPHOSPH8, KLF2, EBP, FOS, TGM2, DLD, NDUFA1, BAMBI, MOCS2, IMP4, CEBPD, DDT, C1QB, IER3, SLC16A7, GLRX5, COXFA4, APOC1, XPR1, BCAP31, NDUFA6, ENDOG, UQCR11, FPR3, TM4SF19, CENPX, CALU, MPP1, SDHC, PHACTR1, EDF1, NDUFB9, AKAP9, MYO1D, UBTD1, SPP1, NDUFA9, PALLD, CDC42, PFDN5, GAS6, SLC25A4, ARL2, TIMM17B, DUSP14, SDC1, ZC3H8, MYO1C, PTRHD1, HLA-DMB, TMBIM4, PHETA1, LDHA, UCP2, DUSP11, PLEK, CEBPA, TMEM167A, RUFY4, F3, ATP6V1A, TBCA, RB1, CLEC4A, TTC3, PJA2, LRP1, STAP2, OCSTAMP, OSCAR, RARS1, BCL2A1, SRGN, BTG2, GNL3, SKP1, C1QBP, SERP1, RCAN3, IQSEC2, SPARC, OLFML3, CDC42EP5, GOT1, JTB, CAMK1, PHB1, BTG1, SGK1, PRELID1, SPATS2L, CD74, PIGP, CPM, PLTP, TRA2B, SCARF1, HEXB, HDDC2, PPIA, MACROH2A1, ATP5F1C, S100A13, CAP1, PRPF38B, ATP5MF, GTF2F2, EEPD1, PTGES2, MFSD1, ARGLU1, PSMB7, APRT, NDUFA13, HSPA1A, SNX6, RAB32, PPP1R14B, AURKAIP1, KDELR1, FTH1, UCHL3, NANS, C1orf54, PDHA1, TUBB, FABP5, TM4SF1, PLAU, DGKI, DNAJC4, DAB2, SUMO1, NACA, SPNS1, CLIC1, PDCD5, NDUFB4, NDUFA3, CTSL, SELENOK, DMAC1, SPCS3, PGK1, NAA50, B3GAT3, PDHB, BLOC1S2, LY86, ATP6V1F, LAT, RAB5C, DSTN, NDUFS2, PCBD1, ATP5MK, SON, SKAP2, PRDX1, METRN, NEK6, GPR34, CACNA2D4, RAB13, VDAC3, PSTPIP1, ACTN1, HLA-DMA, PKM, SOX4, COX4I1, C1orf21, TYROBP, COL6A1, BRD2, COX8A, VSIG4, TCEA1, SLC7A7, FKBP11, NSMCE1, STAB1, COX7C, PA2G4, AFG3L2, CCT3, EXT2, UQCRH, PSMC2, ECHS1, EEF1A1, PNKD, GBE1, CCNG1, IFI6, CD59, CMTM6, GABARAPL2, CD81, ARL4C, DUSP1, GCSH, IMP3, BNIP3L, ATP6V0D2, LST1, CD109, EIF5A, ATP5PO, VPS25, NDUFA8, FNBP1L, TMED3, ATP6V1D, MAP1A, THBD, RHOB, ATP1B3, GNPDA1, NUCKS1, PHLDA3, AKR7A2, SDHA, ID3, ECI1, GHITM, CASP1, MYG1, LY6E, SELENOM, MYL12B, PTS, CNIH4, GTF3A, CTTN, PLAUR, CDKN1A, SDS, PTPN22, TMEM176B, CYRIB, FOLR2, SCP2, TUFM, TIMM17A, NDUFB1, NDUFV3, C1QC, RAC2, HMOX1, IGSF6, CD300A, STRIP2, SLC6A8, PTPN1, TXN, ADSS2, HPRT1, HERPUD1, SLC25A13, UBE2M, CCDC71L, FILIP1L, POLD2, RAN, NDUFV2, CYB5R3, TNFRSF1A, H3-3B, ZFP36, GIMAP4, KLF6, NDUFS4, PDLIM5, ZFAND2A, ATP6AP1, WSB1, HAGHL, TMEM208, CUTA, SPR, C5AR1, PTPRE, ATP6AP2, AIG1, NOL7, VWA1, NME4, LTC4S, ACBD3, CLEC11A, TPM2, ALAS1, P3H2, SYCE1L, IER2, OGFOD3, PRCP, EIF3K, ADAP2, TNFRSF12A, MRTO4, CPVL, NDUFB7, LPAR6, CCND1, LAT2, LAPTM4A, C1QA, UBE2D3, GOLM1, ANXA2, DDIT4, MORF4L2, MITF, NAP1L1, ITM2B, SDHD, ZFP36L2, EIF3E, MS4A6A, EEF1B2, HCST, COA4, CXCL2, TDRD3, TIMP1, MYDGF, IRF8, TMEM176A, HTATIP2, EIF6, CCL3, PLP2, CCL4L2, RPS19BP1, MCL1, ASAH1, GLUL, CCT6A, IRF2BP2, EXT1, MPC1, PSMD7, FCGBP, PRDX5, N4BP2L2, GRPEL1, ARPC1B, BTF3, HNRNPU, GPBP1, ZCRB1, NME1, CD164, COQ9, RNASE1, NDUFA5, GPR183, EMC7, IDH3B, CD84, STMP1, NENF, TRAP1, CHCHD10, MAST4, FYB1, SELENOS, C12orf57, IARS1, LYZ, AP1M1, CTSZ, EIF3D, CFLAR, MAPK13, DNAJB9, RGS11, SHTN1, FBXW5, CARHSP1, MTCH2, CTSH, YIF1A, HSPE1, FCGRT, NFKBIA, ARF4, OTOA, ATF3, TGFBI, ATP5MJ, NDUFAF4
